Paper: PMC6812964
Gene lists read by software from the paper's tables and supplementary files (Rummagene). Names were converted to human gene symbols, whatever the organism studied; row order is not kept.

Column: elife-47261-supp6.xlsx-0H_v_8H_m6A_diff_SND1_stats-Unnamed_1
Caption: A list of these differential SND1-binding events to target RNAs can be accessed in **Supplementary file 6**  List of differential SND1-binding events to target RNAs in TREx BCBL1-Rta cells
Genes (451): ZNF586, SMIM7, KIAA0319L, SIPA1L3, DGKE, ZDHHC14, UBE3A, KIF1B, RASSF7, TAB1, EXOC8, H6PD, SYK, SLC27A5, NLRC3, PCDHGB2, ZNF320, PJA1, DDX51, MIDEAS, DYNLL1, MRPS25, AOC3, IL27RA, SETX, BTBD7, SYNE3, RSBN1L, RAC1, PEG10, ZFX, JMJD6, LIPT1, ANKRD9, LZTS3, GGA3, FOSB, FITM2, ZC3H4, MRM1, NOL4L, STARD3, PML, BSDC1, HDAC4, MRPL45, MTCL1, GTPBP1, XXYLT1, EPM2AIP1, BATF, MIDN, ACKR5, TMEM129, SPTBN2, DDX39A, FRMD4B, KAT2A, CLIP2, PPIL2, ZNF43, NSD1, CTIF, HEXIM2, ZBTB38, CANT1, RECQL4, POM121, FOXO4, HECTD4, SMAD6, ZNF441, WDR90, DNASE1, FAM13B, PKD1, NR4A1, EPPK1, TSPOAP1, PHLDB1, DEPP1, ANKRD65, DDHD1, TMEM44, KAT6A, CAMK1D, PLEKHF1, CHSY3, LRRFIP1, SMIM20, PANX2, POM121C, GPR161, RAB11FIP5, MIMS1, ATXN2, NUFIP2, ZNF765, MYL5, ASXL2, CEP170, HYAL2, MEX3C, PHF20, RBM15, ZNF697, CCNT2, STARD8, CPLANE2, NATD1, ZNF100, ZNF436, BLOC1S4, PIGV, MIER2, GPRC5D, HDX, BRD7, SGMS2, ZNF517, TUBGCP6, PTH1R, WSCD1, CELSR3, CFAP74, TSC1, CPEB4, ZSCAN22, ILRUN, PLEKHG2, RHOBTB2, FAM193B, SBF2, IKBIP, IPO13, ZNF778, SLITRK5, TP53BP2, ARID2, CCNT1, PABPC4L, REV3L, DGKQ, ERC1, GPHRA, TUT4, DBP, OSGEPL1, MACF1, TCEA2, ERF, KPNB1, GSPT2, CHST10, TIMP2, CNP, STK4, AIDA, WIPF2, DAPK1, BOP1, MIOS, RCL1, JMJD8, CIITA, NYAP1, CEP170B, TBC1D16, KCNH2, ADAMTS7, PAGR1, KDM2B, DYRK1B, PPP1R3B, ABL2, GPR155, JMJD1C, HELZ2, MAGI3, SPTAN1, UBIAD1, AHNAK, RNF146, BCKDK, ZFYVE28, ANAPC2, CARM1, ZDHHC8, RCAN1, SLC35H1, CDK13, HPS4, TRIM7, AGPAT5, PHLDB2, AVPR2, AHRR, TULP3, NEIL1, SLC12A4, ZNF530, FOSL2, TMED3, NCKIPSD, DNAJC25, SNAPIN, ARC, PRH1, BCLAF1, CCDC57, COX6B2, NFATC4, TTI1, C6orf120, QRICH1, MSANTD4, PCYT2, ZNF446, ARHGAP25, CACFD1, BAG5, TFEB, GFOD1, PRRC2A, SMC1A, ATF5, MAP3K11, CARD9, ZBTB42, GTF3C1, PLAGL2, CALU, TRIM56, BTBD6, SETD6, PITPNM2, GRPEL2, ZNF597, SBNO2, DNHD1, USP47, ABCB8, BCAR1, ZNF746, ATP6V1E2, KANSL1L, SLC20A2, MIB2, ARHGAP24, TSHZ2, MNMIP1, ZFTRAF1, EIF1AD, CAMSAP2, TECPR2, ARHGAP30, SAC3D1, IGF2BP3, PTCD1, MSC, PUS3, PHF3, STMN3, RBPJ, ZNF445, CMC2, NOL12, SH2D3C, PABPN1, ZNF22, ZNF608, TSPYL1, DLEC1, SDC3, LDAH, CDK10, ZFP36L1, SPEG, CYTH1, SLC25A23, WDR36, REST, ZNF638, SIPA1L1, ZNF12, DIRAS1, CEP152, CEP85, ZNF607, PHF19, TIMM8A, SEMA6B, EVI5L, GAPVD1, TRAF1, TTLL3, KANK1, TMEM116, LIN54, SLC29A4, SLC5A6, ASB6, PPARA, TENM2, CTNNB1, AKAP9, SLC2A1, ZBTB37, FBXO10, ERICH1, NOL3, TSC2, FOXN2, MRPS30, ANGPTL4, CCR7, ZNF821, MUC1, KCNN3, ADGRD1, LARS2, CLIC5, AKAP1, SMG8, MINDY1, BCL9L, DDX55, THAP12, CDR2, KCTD11, MISP3, ZBTB25, PRKG1, ARID1A, DISC1, C1QTNF6, FSTL3, KCTD7, ZNF514, PLXNB2, HOMER2, SH3TC1, DMWD, SIM2, CYTH2, MTCL2, DEXI, ZIC1, NUDT18, SLC45A4, EP400, ZNF696, C17orf100, ZSCAN2, NUCLEOLIN, TADA2B, ARID4B, SETD1B, WAPL, KLHDC4, SLC16A3, KLHL14, C19orf44, SIVA1, TLK2, ZNF764, TPO, TUSC2, OR2M4, KLHL42, DHFR2, ARID1B, TRIM25, MRPL16, PIGG, INF2, RELT, MKI67, CDK9, PLEC, NAV1, HEATR4, TMEM184A, PRPF40B, AMER3, ACAA1, GRK3, EP300, ZNF138, PEX5L, ZNF589, TIRAP, MON2, MICOS13, KDM2A, PLXNA1, MAPK11, DCAF5, KCNAB2, NRBP2, TINF2, COL5A1, RIN2, TOE1, KIAA0232, CCDC187, PLPP6, KLC1, TASOR, SON, SETD1A, SPECC1L, SLAMF7, SPATA13, RABEP2, ATXN1, H3-3B, ZZZ3, GOLGA4, ARHGEF1, TMEM8B, FRY, MED16, TEDC1, RALGDS, STUB1, SPG7, TRPS1, BCL7A, SMAD5, TOR1B, IER3, DNAJC22, STARD9, DUSP22, MAP3K13, ALG2, WDR91, HIVEP2, TBX6, MNT, PLXNA3, TMEM80, ZNFX1, ZBTB35, FAM111A, ATMIN, HIC1, ATRIP, TMEM175, ZFP92
